Gene lists read by software from the paper's tables and supplementary files (Rummagene). Names were converted to human gene symbols, whatever the organism studied; row order is not kept.

Genes (5): DUSP1, GAPDH, GLCCI1, IL13, IL6
Column: CMJ-131-2817.nxml--Gene

Paper: PMC6278198
